Gene lists read by software from the paper's tables and supplementary files (Rummagene). Names were converted to human gene symbols, whatever the organism studied; row order is not kept.

Genes (6): IL10 IL13 IL2 IL4 IL5 IL6
Column: jiaa672_suppl_supplementary_table_5.docx-0-Cytokine_pg_mL
Caption: groups, together with ratio of change and statistical comparison between groups, are shown in **Supplementary Table 5**  Click here for additional data file

Paper: PMC9071290
